Paper: PMC12003762
Gene lists read by software from the paper's tables and supplementary files (Rummagene). Names were converted to human gene symbols, whatever the organism studied; row order is not kept.

Column: 42003_2025_8054_MOESM2_ESM.pdf-4-Unnamed_0; 42003_2025_8054_MOESM2_ESM.pdf-4-Unnamed_1
Genes (16): ABCG2, ALDH1A3, CASP3, CASP9, CCNA2, CCNB2, CD44, ERBB2, FOSL1, MKI67, NANOG, POU5F1, SNAI1, SNAI2, SOX2, VIM

Column: 42003_2025_8054_MOESM2_ESM.pdf-14-Gene
Genes (27): ABCG2, ALDH1A3, CASP3, CASP9, CCNA2, CCNB2, CD24, CD274, CD44, CDH1, CDH2, EIF1, ERBB2, ESR1, FOSL1, GAPDH, MKI67, NANOG, PDCD1LG2, POU5F1, RPS10, RPS26, SNAI1, SNAI2, SOX2, TWIST1, YWHAZ

Column: 42003_2025_8054_MOESM2_ESM.pdf-14-Ensembl_Gene_ID
Genes (24): ABCG2, ALDH1A3, CASP3, CASP9, CCNA2, CD24, CD274, CD44, CDH1, CDH2, EIF1, FOSL1, GAPDH, MKI67, NANOG, PDCD1LG2, POU5F1, RPS10, RPS26, SNAI1, SNAI2, SOX2, VIM, YWHAZ

Column: 42003_2025_8054_MOESM4_ESM.xlsx-Protein_List-Unnamed_0
Genes (246): AARS2, ABCD3, ABCF3, ACLY, ALDH2, AMBP, AOC3, AP3M1, ARF4, ARHGDIA, ARHGEF1, ARL2, ARPC1B, ATG7, ATP5ME, ATP5MK, ATP6V1C1, BAG6, BAZ1B, BCAM, BZW1, C1QA, CAB39, CACYBP, CALR, CASP14, CAV1, CCT5, CCT6A, CCZ1B, CD55, CD74, CKAP5, CLCN7, CLPX, COL10A1, COL1A1, COL1A2, COL3A1, COL8A1, COMP, COPB1, COPG1, COX7A2, CPSF6, CSDE1, CSTA, CTNNB1, CYB5A, CYP51A1, DAXX, DDX23, DECR1, DNAJA2, DRG1, DSC1, DUSP3, DYNLL1, DYSF, EEF1A1, EFEMP1, EFHD2, EHD2, EIF2S3, EIF3K, EIF4G1, EIF4G2, ELN, EMC1, ENDOD1, ENO3, ESD, ESYT1, EXOC6, FBLN2, FBLN5, FBN1, FHL1, GAK, GAPVD1, GARS1, GBF1, GBP1, GCN1, GET3, GGCT, GIT2, GMDS, GMPPB, GNAI2, GOLPH3, GSK3B, GSPT1, GSTK1, HBD, HNRNPA3, HNRNPH1, HNRNPH2, HNRNPH3, HSP90B1, HSPD1, HTATSF1, HYOU1, IFI16, IGFBP7, IL4I1, KRT10, KRT2, KRT5, KRT9, LAMA5, LAMB2, LAMC1, LARS2, LGALS3BP, LGALS8, LIG3, LIPE, LPP, LTBP2, LTBP4, LTC4S, MAGOH, MAN2C1, MCU, ME2, MEGF6, MFAP2, MFAP4, MLEC, MMP19, MMS19, MNDA, MTIF2, MVP, MYADM, MYH11, MYO9B, NCF4, NDUFS3, NDUFV1, NFS1, NOMO2, NONO, NPNT, NSDHL, NSF, NTMT1, NUDT2, NUDT21, PAIP1, PAK2, PARP1, PCNA, PDIA5, PFN1, PHGDH, PLEK, PLGRKT, PLP2, PMPCB, PPIB, PPP2R5D, PPP6R3, PRKAR1A, PRKCD, PRKRA, PRPF4, PRPS2, PSMD14, PTPN12, PTPN6, PYCR1, PYCR2, RAB18, RAB2A, RAB31, RAB32, RAB6A, RACK1, RAN, RANGAP1, REEP5, RFC2, RNF213, RPL3, RPL30, RPL32, RPL35A, RPLP0, RPS16, RPS3, RPSA, RRM1, SCPEP1, SERINC1, SERPINB12, SERPINE2, SHMT2, SND1, SNRPD3, SPCS3, SQOR, SRPX, STAT3, SUCLG1, SUPV3L1, TARS1, TBC1D15, TBCB, TCP1, TGFB1I1, THBS4, THEMIS2, THSD4, TIMP3, TMED10, TNPO3, TNS1, TNXB, TRAF6, TRMT112, TSG101, TSLIG3A, TWF2, TYW1, UBA5, UFL1, USP24, USP39, USP7, VAC14, VAV1, VCAN, VCL, VPS29, VPS45, VPS4B, VWA8, WARS1, WDFY1, WDR82, XPO7, YARS1, ZC3HAV1, ZMYM3

Column: 42003_2025_8054_MOESM5_ESM.xlsx-Data_Supp_Figure_6-Supp_Fig_6_Gene_expression_in_PDS_MCF-7_monocultures_or_with_Strong_Activated_T_cells_T_cells_depleted_before_RNA_extraction
Genes (17): ABCG2, CASP3, CASP9, CCNA2, CCNB2, CD24, CD274, CD44, ERBB2, ESR1, FOSL1, NANOG, POU5F1, SNAI1, SNAI2, SOX2, TWIST1

Column: 42003_2025_8054_MOESM5_ESM.xlsx-Data_Supp_Figure_8-Supp_Fig_8b_Fig_5e_5f_Gene_expression_in_PDS_MCF-7_with_Strong_Activated_T_cells_in_absence_presence_Pembrolizumab
Genes (21): ABCG2, ALDH1A3, CASP3, CASP9, CCNB2, CD24, CD274, CD44, CDH1, CDH2, EPCAM, ERBB2, ESR1, FOSL1, MKI67, NANOG, POU5F1, SNAI1, SNAI2, SOX2, TWIST1
